Paper: PMC5975716
Source: Rummagene, which extracts columns of genes from supplementary tables. Genes are given as human symbols even where the study used another organism, and not in the table's order.

Column: 13059_2018_1448_MOESM5_ESM.csv--Unnamed_32
Caption: with known flow-sorted fractions for the main six cell fractions arrayed using the Illumina HumanMethylation4**5**  L-DMR IDOL 450 K legacy library. (CSV 88 kb)
Genes (273): CD2, MTERF1, CCAR2, MAD1L1, VGLL4, MTSS1, LRMDA, ZHX3, DRC10, KLF7, P2RY1, KLRK1, GOLGA5, ACAD8, GDI2, GRAP2, TSKU, CEP295, DYRK2, ATP6V1E2, FRMD8, ANKRD55, TNFSF10, CD28, RAB1B, NES, KCMF1, SH3RF1, CCNH, SORL1, LDLRAP1, DENND2D, C2, LILRA1, FAM53B, TRRAP, C11orf21, KRT13, EMSY, MESP2, INTS10, CCKAR, FLI1, CEACAM8, HIPK3, TMEM132A, CCL21, NSMCE1, IL19, RGS12, TUBA1C, ADORA2A, EHD4, MAB21L3, MLC1, SYF2, CENPA, MT1M, ANKFY1, UAP1, MYZAP, CMTM6, EMC8, PDIA2, MEF2A, PRPH2, SUGCT, HNRNPM, LTB, SRF, UVRAG, FGD2, FYN, INSIG2, CR2, KDM2B, CHIT1, ZSWIM6, IFT122, OR2B11, GRB7, C1QTNF6, RPS6KA2, SAMD4A, TMEM185B, WDR20, ZNF7, PHRF1, ODAD1, SLC26A8, CERS6, ASTE1, PIK3R1, CDK17, POLR2E, VIP, SOX13, GPRIN3, SLC11A2, RAP1GDS1, TNS3, DCP1A, STK35, MEIS1, FAM111A, FAM167B, P2RY2, XRCC3, CASQ2, NXNL2, RAB27A, ANKRD44, RHBDF2, HYKK, CD160, RECQL5, BRF1, SLC25A45, ARHGAP5, DDX17, THAP1, BCL9, PTPRJ, PYURF, TNIP1, ZRANB1, ZNF106, TTLL6, SHROOM3, CD248, GADD45B, TG, BCL11B, EOMES, NCALD, E2F5, GHRL, ZC3H8, BLK, ITSN2, FILIP1L, APLP2, CDH17, TMPRSS2, NOL8, VPS26C, RAVER2, UBE2H, DPYSL2, FOXK1, IL17RD, HEXD, SUSD1, TRIM40, ARID1A, SLC66A2, LSM2, RIPOR2, SP110, CRYBG1, ZC3H18, ARHGAP26, SHANK1, SMARCA4, ALG8, ZNF362, HMBOX1, SPATA21, TMEM169, PSTPIP2, NKG7, MND1, LOC728743, GOLGA7, DGKZ, TMEM235, IAH1, TCF7L2, CRTAM, CAMK2A, APOBR, HVCN1, ACP2, CYB561A3, FES, SLAMF6, TRIB2, ZBTB7B, STARD13, HES1, CDKL1, EHD1, PHB1, NDNF, KALRN, TNFRSF1A, LSM6, GJC1, SLC27A3, PSMG4, PMEL, MICAL3, PRRC2B, TRMT5, DCAF5, ARHGAP20, CLUL1, NAV1, TNFSF4, INPP1, CD8A, PREP, SLAMF1, ZMAT3, CUX2, SLC5A10, SOX6, CREM, CDC42BPA, GLP2R, CDYL, NR2C1, SH2D1B, ALDH1A2, GALNT2, ZBTB16, TNNI2, KLF13, CD48, ALK, TMEM234, CACNA1I, CD93, CRTC3, MACROH2A1, ALDH7A1, ANKRD6, IL17REL, RABGAP1L, SCN11A, MAP3K14, ANGEL1, ATP1A2, SPECC1, PTPRC, RBM45, ZFP36L2, ASAP1, RPTOR, DBN1, GPR171, PRKN, JARID2, TMTC4, RUNX3, CD40LG, JPH3, CD6, PIK3CG, IRS2, NISCH, TTLL10, KRTAP12-4, MYDGF, RPL24, BPIFB1, AKAP7, FAM193B, CORO1C, ARHGEF11, N4BP2, MIDEAS, TREM1

Column: 13059_2018_1448_MOESM4_ESM.csv--Unnamed_32
Caption: library. First, we used the estimateCellCounts function contained in the minfi Bioconductor package [19, **4**]  L-DMR IDOL library. (CSV 113 kb)
Genes (356): TTC13, HNRNPM, MGLL, EPS8L3, MAP3K7, LEMD3, SLC5A10, SCARB1, C6orf52, IAH1, NKD1, TIAM1, CLEC3B, OLFML2B, MCUR1, CNNM4, CHCHD3, TTC21A, HVCN1, TRIB2, CCN4, SUSD1, AIG1, NCAPD2, MAD1L1, ZBTB38, TBXAS1, LRIG1, MLANA, ACAD8, BPTF, SLC35G3, IMMT, CD248, SIPA1L1, CDH2, ESR1, DENND2D, NINJ2, TTC39C, HSD17B8, DGKZ, CDRT15, PSAP, NES, CDC37, CCDC32, HHEX, PRG4, DISP1, RPL19, PSD, PARP11, UBXN11, STK16, NOAZFP, PPP4R1, HIP1R, MBNL1, ARID5B, RFC2, STXBP4, RER1, CD160, FLI1, CDC42BPB, PPP3CA, ZBTB22, NDRG1, KIAA1143, YWHAQ, UBE2V1, TUBB, RTKN2, HES1, MAGEF1, ESPNL, CACNA2D4, C11orf21, DEPDC5, MT1G, ADA2, CNR2, HMBOX1, MGAT4B, APLP2, WDR53, PGS1, FKBP15, OTOG, CENPM, CD6, EPM2A, STK17A, ACP2, DENND3, LRP1B, ABITRAM, SLC38A2, BCL11B, SH3TC2, PAPSS2, PITRM1, PTPN6, RBM45, NCOA3, COX4I1, ACSF3, CNTNAP1, SKOR2, UBASH3B, ANKRD6, RIF1, ARFGEF1, TM2D1, NCR1, KLRK1, CRYBG1, ST6GALNAC4, APOBR, RFC3, AKAP13, CERS5, CENPA, APBB1IP, TMEM123, CREM, LAX1, RBP1, PMEL, DUSP22, CYP11A1, PIGT, ZNHIT1, ORAI2, STING1, MED27, GPX1, FCN2, CDC14A, TPD52L1, FYN, DYNC1LI2, NECTIN1, DHRS12, CREB3L2, MRPL45, ESYT2, VPS26C, CDH23, SNRK, RUNX3, S100PBP, SETD6, LGR6, TARBP1, M1AP, KNTC1, HEXD, HSD11B1, CDS1, BLK, GFI1B, ATF7, CAPN13, CD8A, MPRIP, RARA, SLAMF1, NOTCH1, ZNF705A, MUSK, RHOF, ZNF836, FRMD5, TMEM38B, IGF2R, NCK2, PTPRF, EIF2AK3, SUCNR1, GSG1L, SLC45A4, EPS15L1, CEP68, RGS6, SCD, MEIS1, GGCX, TRIP13, ITPK1, LY86, ZC3HAV1, TRIM29, SAMD4A, NUDCD2, LDLRAP1, ATN1, TMEM63A, NSUN7, MRPS23, ATP6V1B2, TNFSF4, NKG7, BCL2, PRKACA, EEIG2, MAG, UBIAD1, TRDMT1, NRCAM, KIF16B, TMTC4, RBM4B, PTPN23, TMEM131L, GAL3ST4, PREP, SLC25A32, ADCY9, COA5, POU3F2, RASSF6, HERC2, BAIAP2, FKTN, CIROZ, FAM53B, APOH, ANKRD55, NOL4L, H3C6, MYBL1, SKI, RXFP3, HNRNPA3, PDE7B, PRKCH, TMEM214, TOE1, SLC25A45, AAGAB, TNFRSF10C, TREM1, DUSP2, KLF6, RAB33B, AKAP7, ARPC1B, FNDC9, LEO1, DERL1, ABCG1, METTL24, DNTT, LTC4S, FOXP1, SLPI, IL10RA, ATP1A2, CRTAM, MALT1, SPMIP3, EIF4G3, PSMC4, TRIM62, CDK6, VIT, CLDN24, CERS6, SYF2, TAGAP, SLFN12L, DENND5B, TPST2, ARHGAP20, HOXC13, NNMT, IRF4, SCN11A, YWHAZ, MPC1, CA9, KATNIP, OR4E2, PNP, CD72, PPP1R18, UBE2E2, MOGAT1, POLR2E, PIK3CG, PSME4, NT5E, SLC2A1, MEAK7, RHOG, NDNF, ASTE1, PI15, AKAP12, C5orf52, SLC22A23, LILRA2, ANK1, UBAC2, ARFGAP2, AHRR, ALDH1A3, FBXO48, FAM117A, N4BP2, IQSEC1, RPTOR, DYNLT4, JARID2, ZFP36L1, EFR3B, SUN1, DCP1A, RAB27A, TET2, ALDH8A1, PML, WNT7A, FAM107B, ABCG4, ARHGEF2, TRIB1, TSPAN14, TMED1, HIPK2, NOL11, LRMDA, RIPOR2, GRAMD4, TRIO, CTSB, N4BP1, MAFF, CDHR1, PSD3, VPS53, DCAF5, STAG3, TDRP, PCNX2, USP25, FAM193B, ST6GAL2, P2RY1, ETS1, CD48, UCHL5, ZRANB1, KIF1A
